Paper: PMC5346634
Source: Rummagene, which extracts columns of genes from supplementary tables. Genes are given as human symbols even where the study used another organism, and not in the table's order.

Column: oncotarget-07-78226.nxml--Hh_Pathway_Gene
Caption: genomic profiling using the FoundationOne® next-generation sequencing assay panel in a separate cohort of **1**  Genomic alterations in the Hedgehog pathways genes detected in 19 of 186 GIST patients by the FoundationOne® assaysKITSDHANF1PDGFRΑWT
Genes (5): SUFU SMO GLI1 PTCH2 PTCH1
